Source: Rummagene, which extracts columns of genes from supplementary tables. Genes are given as human symbols even where the study used another organism, and not in the table's order.

Genes (6): ADORA2A, BDNF, CREB1, GAD2, GAPDH, TJP1
Column: v1.xml-Table_A1-Antibody

Paper: PMC13709583
